Paper: PMC4781855
Gene lists read by software from the paper's tables and supplementary files (Rummagene). Names were converted to human gene symbols, whatever the organism studied; row order is not kept.

Column: fendo-07-00021.nxml--Candidate_gene
Caption: well as genes associated with other autoimmune diseases (e.g., IRF5 and TLR4, see Table **1**)  Results of candidate gene analysisIL23RPTPN22CTLA4IRF5TgTLR4CD25TSHRCD40FOXP3
Genes (8): FOXP3 CTLA4 IL23R TSHR TLR4 PTPN22 CD40 IRF5
